Paper: PMC11063905 (part 15 of 15)
Gene lists read by software from the paper's tables and supplementary files (Rummagene). Names were converted to human gene symbols, whatever the organism studied; row order is not kept.

Column: mmc2.xlsx-TableS70-Mes
Genes (1040): PIK3C2G, RAC1, MYB, HR, TIMP1, PPBP, CCN2, MAP2K3, E2F8, SETDB1, MED12, SEMA3B, MAPK12, ST6GALNAC2, TNFSF11, ENPP2, INS-IGF2, CYP4A22, MAGEA9, BCL2L1, BRCA1, CD82, ALDH1A3, RAD9A, SMAD4, ADM, ACTA1, ACVR2B, DAPK2, FN1, COPS6, GRB2, BBS10, VIM, IGF2, MAD2L1, PRAME, CDC27, JAK3, RHOC, FRZB, LDOC1, CXCL10, PLCD1, AR, MTDH, MMP11, EPPK1, POU2F2, KEAP1, SKIC2, TEAD1, DKK1, COPS5, GNA14, DDIT4, PIK3CA, C3, CD14, CSN1S1, CEL, TERF1, GPR18, PTPRZ1, KRT14, NEK9, PTGS2, CCR5, LPL, S100A1, FOSL1, TGFB1, KRT6A, HBA1, MCM2, CTNNB1, CREB1, EIF3F, ESR1, C5AR1, FYN, HSPG2, TP53, CHI3L1, SHC3, GAL, MYBPC1, DVL2, A2M, C4BPA, VEGFD, APP, PBXIP1, MYCBP, PYY, WWC1, PLA2G2D, KRT5, JUND, MTA2, COX6C, BCAT1, SERPINA3, TAC3, CDC25C, CCL2, CRIPT, AGER, SMARCC1, PAK3, CNOT3, BIRC2, CASP8, BDNF, TNR, SGSM2, SUMO1, LY96, HSPA1A, LTBP1, NCAN, NOS3, EGFR, PGAM2, ADCY2, PMAIP1, COASY, AZGP1, TPM1, C1QA, PDK2, FAH, S100A8, PTTG1, MAPK8IP2, ITSN2, NFYB, RPL22, GHSR, PLD1, HIF1A, HSD17B6, LUC7L2, CEP55, FGFR2, TNNT1, RORA, PKD1, SEMG1, EXT2, ADORA1, CAV1, RIGI, CCNB2, MAFF, PIK3R1, SMARCB1, BSG, FAM107A, ALOX5, EIF3E, LMO3, NDUFA5, SMAD3, COL4A2, COL2A1, TUBA1A, IGFBP3, CDH1, SOX10, CALM1, IL2RA, BLOC1S1, ITGA5, TPM2, USP9X, HRAS, PSMD2, SMARCA1, CCL20, YWHAZ, KCNJ6, ELF5, KIF23, PGM1, HCLS1, DMD, BMP2, SMYD2, WNT6, COL5A3, E2F1, APOA2, NFATC1, GNAQ, SP1, ADRA2C, CTNND1, NR3C1, IL12RB2, FZD10, WNT4, CEBPB, ANPEP, RACGAP1, MME, COL5A2, ABI2, GPR17, CYP3A4, GATA6, BMPR1B, EXO1, SIRT6, BUB1B, GADD45G, PRKCD, FGR, AIM2, PENK, WASF1, AP2S1, DLGAP5, UBQLN4, CDC45, PKP1, DSC3, MDK, KRT81, IGFBP7, COL18A1, MYC, HGS, USH2A, ITGA6, SMAD2, SUZ12, ALOX12, ZWINT, MMP10, CTNNBIP1, ERCC6L, CCL11, PTMS, SERPINC1, KPNA2, SHCBP1, SMAD9, PTX3, NTF3, AHR, PRKAR2B, PSMC5, FCER1G, ERBB3, ANP32A, RXRA, IGF1, P2RY1, PIK3CB, MYL10, PRSS1, RANBP9, CCNA2, ASXL1, RABAC1, S100A11, PPFIA3, EGF, ETV5, CSN3, ATP5F1C, S100B, PARP1, ZWILCH, CD3G, IL7R, CBX3, IL22, COL3A1, EIF4H, OPRM1, AURKB, SRP54, PSMD11, RBX1, LIPF, PDZK1IP1, IL15, HAUS6, LYN, GRK3, MMP7, NOL7, KIF18A, CTSK, NIF3L1, TTK, SCAND1, INSR, DEPP1, KIF20A, PIAS1, RELA, FOXM1, POLA2, KRT18, ZAP70, CSAG2, PDCD6IP, NDC80, HERC5, TRIM37, CCR4, C1QB, MAPK9, TNF, RXRG, PAGE4, JAK1, SELENBP1, IL17B, YAP1, FZD5, ASCC3, CORO1A, KRT8, COL4A5, NFE2L2, APOA4, COL6A1, NPBWR2, GNAO1, MRPL12, SLC9A1, BTBD2, EIF4A3, SNCAIP, NRP1, RELB, UPK3A, PSMC3IP, P4HB, CENPF, ACTG1, STAT1, COPZ1, APC, BUB1, SFN, KIF4A, ACP1, MUC1, BCAN, SIX5, HSPA8, COL1A2, CSPG4, TFAP2C, DCN, NUCLEOLIN, LIPE, ETS1, GDF9, TLR4, CNTN2, SELENOP, HSPH1, RYR1, DTL, ITPR1, COL17A1, FGF2, STC2, CD2, COL4A6, INTS9, CCL7, PFDN1, CREBBP, HSPA4, ANK3, GRIP2, THBS1, KIF2C, SDC3, F3, SYK, EPS8, PLPP1, MLLT3, PER1, RUNX1, REST, RPLP1, TRMT2A, ITGB5, ELAVL1, SAT1, BRCA2, PSMD1, CMA1, PRC1, PMS2, CDC7, PTGDS, OTUD7B, VIP, MDM2, WFDC2, SYNJ2, DBF4, H3C11, PLD2, HDAC4, HELLS, CARD8, DIAPH1, LCK, SMAD1, SNAP29, POU4F1, MAPK10, SERPINE1, RASA1, KNTC1, NPPA, CDA, LSM7, ADCY8, TRIM28, TK1, IL1B, H3C1, TLE2, DUSP12, SPI1, MAGI1, ARL15, RHOB, FABP4, KIF2A, ESRRG, DLST, ANXA5, NPY1R, MAGEA6, MKI67, ACTN2, MELK, PPARD, RPS15A, SHH, HPGDS, MMP9, CENPE, MAPK8, COL10A1, EDN1, SIX3, COL5A1, CCR10, RGS1, RPL18A, CXCL6, PRKCB, NID1, ITGB1BP1, TP53BP2, KRT7, TOPORS, BIRC5, LRP1, SST, ALOX15B, CEACAM1, APBA3, CSPG5, CDK2, FASLG, HTR1B, KIF11, RGS14, NCK1, AP2M1, P2RY14, ATF1, AHNAK, MMP3, KNG1, COL16A1, CCR1, ARIH2, RPS6KA2, HTT, DCX, PTEN, BAG2, ERBB4, NMU, WNT7A, CBLB, MCM10, ERBB2, STAT3, STRN, NCAPG, CALML5, UNC119, HMMR, PDZK1, TNFRSF17, ITGB2, RAD21, CBL, ITGA4, MAP3K12, APLNR, YES1, FASTKD4, CDK5RAP2, PRDM1, POLB, CD19, CYP2J2, NDN, CLU, MIS12, AGPAT5, PPARG, POMC, POLE2, GSTM4, TF, MIER2, ITGAM, COL4A1, ARHGDIB, EEF1A1, RPS6KA1, ALK, PTHLH, PPIA, TYRO3, MMP14, TFAP2A, FGFR3, KLHL25, CCNG2, HBB, ABL1, HJURP, S100A6, CHEK1, BLNK, WNT10B, LGALS3, MATN1, COL4A3, HIRIP3, NDRG1, NHERF1, MTCH2, PRKCZ, REN, MSH5, NOC2L, VTN, NFE2, VEGFA, PTK2, PSME1, DOK3, MAPK1, SDCBP, WNT5A, PDE4B, HDAC1, HSF2, MAF, CXCL9, ADGRG1, CBLC, TNC, VAV1, FGF9, GPNMB, SMN1, BCL2, E2F3, FTL, CFL1, GPC1, NPY, UBC, CD8A, PML, KRT31, SKA1, FEZ1, ACTB, PDLIM7, S100A4, SMC2, FBXW11, CCR7, LIPG, CFD, ELANE, CCL18, CYP2C18, RB1, AK2, GJA1, ATXN1, CYP2C19, VPS11, SDC4, CHRM4, CALM2, PTGFR, APRT, PFN1, MDFI, TNNI2, CTTN, FGFR4, RUVBL1, RAD51, SELPLG, UPF3B, MET, PICK1, MCM4, GPC3, PBX3, ATIC, LRP6, PNP, CDC6, FGF6, ADIPOQ, NOS1, EN1, COL9A3, SAA1, NRIP2, C7orf25, FGFR1, FPR1, GIT1, IL1A, RUNX2, CCNE1, PBK, PLCG1, KIAA0408, PRELP, PYCARD, GSTM3, RRM2, CDK5, PTPRS, MCM7, NCAM1, GNA15, STK11, CRIP2, CREB5, JUP, KRT15, IL18, CNTN1, CENPM, GAS7, CUL1, DCTN2, CAPZB, TM4SF1, GRP, CXCR2, ADRA2A, COL4A4, PNO1, NUDT18, RIT1, RNF4, IGFBP2, NFAT5, CDH13, YY1, GFAP, MAGEA12, PTN, EHF, SH3GL2, VCL, KHDRBS3, PTPRB, MSX2, ADD2, CXCL8, MYLK, MAX, PRDM2, MAFK, COPS7A, CXCR3, IL6, IQGAP1, PIK3R2, UCKL1, CAND2, WASHC3, PITX1, PAFAH1B1, CXCL5, OSGEP, CDT1, SPARC, AGRP, TBXAS1, LAMA5, FZD7, MAP3K8, NFASC, CKS2, AMOTL2, CYP3A5, GLA, C3AR1, SELE, TCF7, RNF141, RPS6KA5, CXCL12, MGLL, CHPF, GATA3, NMUR1, SOS1, CYP2B6, CDKN2A, DPT, POU2F1, SSR1, COL7A1, UTP18, ATP1A1, GNA11, FBXO11, ASPM, POP7, SRC, SHC1, GRB14, CHD2, RALBP1, NR2C2, SPAG5, RGS2, TJP1, MAP1B, PLCB4, GINS2, PAFAH1B3, PLAT, RIBC2, TBX3, EEF1D, BATF, TTF2, LCN2, MMP1, KIT, TOP3B, PIP4K2C, GSN, HOXA9, FEN1, HDAC2, CREB3L1, RAB6A, SPC25, METTL3, ENTPD3, NCF1, TUBA4A, APOM, NDUFS3, HOXA10, BMP6, GHR, ATRX, PRL, PLAU, CTSG, CTSB, NCOA6, WNT1, FGF7, PTK6, L1CAM, NUP107, HHEX, TAF10, ALDOA, NEDD9, NFKBIA, TAF1, SOSTDC1, HAPLN1, UROD, DUSP2, CCL5, COL9A1, CYP1A1, BARD1, CNOT6, BMI1, BLM, TCF4, KIF15, NRIP1, PTK2B, VPS33A, MAPK11, GRIA2, NEK7, TLN1, PAK1, SERPINA1, GPD1, TERF2IP, CDKN3, FGF13, KPNB1, CSN2, PRKACB, CXCL13, NR5A2, OIP5, CDCA3, NRCAM, ITGA2, LEP, MKKS, KRT19, DYRK2, ATXN7, MAP2K6, UCHL5, PEG10, GADD45A, DNMT3B, CAMK2A, SNRPD2, CHD7, MDM4, SIGLEC5, ZYX, OSM, TPX2, TARBP2, BAX, GATA2, CD93, NCAPD2, STX2, PLK1, ADCY3, CENPA, IFNG, CHD3, COMT, ITGAV, MMP2, PLA2G4A, PTGER3, AFF1, COMP, NR5A1, UCHL1, MUC7, ANXA7, IL10, GIPC2, TRIP13, MAS1, YWHAQ, TOMM20, NUSAP1, CDK1, CCL21, COL1A1, MSH2, COL6A3, DRD3, CENPQ, TAL1, GRB10, ACKR3, MAG, ITGA1, TSG101, PDIA3, PMF1, S100A7, CDKN1A, PLA2G2A, BCL3, KIF14, CCL3, TRAF2, PI4KA, CP, FEV, TCF7L1, CASP3, ITPKB, SERPINH1, SDC1, SYCP2, SRF, PPP2CA, EGLN3, CHRNA5, KDR, TGFBI, TGM3, CD36, AGTR1, SCYL3, HSP90AA1, CXCL1, SIAH2, PIP4K2A, JUN, PLIN1, GNG3, CDH10, EIF3B, PLCG2, MTNR1A, CALR, NRAS, NELFB, VAV3, TUBB2B, DRD2, AKT1, PDGFRL, PIM2, PHYHIP, CCNG1, TMEM59L, ADRB2, PLP1, SOS2, NT5E, HMGB1, FZD2, MRPL44, SFRP1, BMP4, LAMA4, DGCR6L, SRGN, TGFA, EDNRA, CXCL11, CD44, PDE4DIP, CEP250, PCM1, TERF2, PCOLCE, JAK2, TOP2A, CDC20, TLR1, TNK2, VCAN, PRKX, UBE2C, GSTP1, GMNN, NOX3, SLC22A5, POSTN, PTGER4, MEIS2, RACK1, CGA, ANGPT1, LPAR3, IRS1, ID1, MYH10, FZD3, LTF, THNSL1, PLSCR1, KRT17, SOX9, RAD51AP1, CRYAB, GSTK1, PKMYT1, NEK2, BGN, FBXO5, PTH2R, MSMB, MMP13, EP300, EZH2, COL9A2, UGT8, COL11A1, CYP2E1, GTF2F1, WIF1, CASP1, ITGA7, CDC42, NOTCH1, S100A9, FOS, EPHB2, NFYA, DDR1, EEF1G, APPBP2, FOXA1, ITGA2B, TLE1, CCNB1, SGTA, NOD2

Column: mmc2.xlsx-Table_S81-PathExt
Genes (21): AR, EP300, CCND1, ESR1, BMP2, RAD21, UBC, HDAC1, CTNNB1, ALB, CAV1, MYC, CSNK2A1, JUN, CALM1, E2F1, CTCF, CREB1, FOXA1, EDN1, FOS

Column: mmc2.xlsx-Table_S81-DEGs
Genes (13): GLDC, PON3, S100A7, AGR2, SCGB1D2, CSAG2, KRT6A, HSD17B2, DKK1, DSC3, DLK1, MMP10, CLDN8

Column: mmc2.xlsx-Table_S82-Target
Genes (10): FGF2, CDKN1A, BMP2, CAV1, CTCF, LEP, ADIPOQ, WIF1, FOXA1, UBC

Column: mmc2.xlsx-Table_S83-Target
Genes (12): LMO3, JUND, CXCL8, LEP, BMP2, DKK1, FGF2, RAD21, CTCF, ZBTB16, SMAD3, CCL20
